Paper: PMC12666562
Gene lists read by software from the paper's tables and supplementary files (Rummagene). Names were converted to human gene symbols, whatever the organism studied; row order is not kept.

Column: main.nxml-Table_1-Gene_name
Genes (8): ADAMTS18, ARMCX1, DHX58, KIT, LAMA5, NBEAL2, RBPJ, TGFBR2

Column: main.nxml-Table_2-Gene_name
Genes (7): ADAMTS18, CXCL1, FLT4, IGF2, IL33R, ITGB4, TCIM

Column: main.nxml-Table_3-Gene_name
Genes (25): ASPHD1, CARNS1, CCDC200, CHPF, CIMAP1B, CNN1, COL11A1, COL7A1, CRELD2, CXCL12, DIO2, GPNMB, IGDCC4, INHBB, LYVE1, MAST1, OLFML2A, PARM1, PDPK1, QPRT, SELPLG, SLC22A31, SOX8, SSC5D, STC1

Column: main.nxml-Table_3-Gene_name_1
Genes (23): AHRR, ALDH3B1, ATG16L2, ATG9B, BBS1, COL1A2, CPM, EGFL8, EMILIN1, GARNL3, HSP90B1, LIME1, LPAR2, LRP1, MAP1A, MROH6, PDIA4, PNMA6A, PPARGC1B, PRSS53, SCNN1D, SH2D5, SYT16

Column: main.nxml-Table_4-Gene_name
Genes (43): ACKR4, APOBEC3B, BUB1, CCNA2, CDK1, CDKN3, CENPA, CENPK, CKAP2L, CKS1B, CXCL11, DEPDC1, DEPDC1B, DLGAP5, EXO1, FAM111B, FANCB, FANCD2, GINS1, GMNN, HERC5, HMMR, IFIT3, MAD2L1, MND1, MTCP1, MYBL1, NCAPG, NDC80, NUF2, NUSAP1, OASL, OIP5, PARPBP, PBK, PCLAF, PLSCR1, PRR15, RAD51AP1, SPC25, TMSB15A, TNFSF18, TTK

Column: main.nxml-Table_4-Gene_name_1
Genes (39): ANLN, BARD1, BIRC5, BUB1B, CCNB1, CCNB2, CCNE2, CDC20, CDC25C, CDC45, CDC6, CENPQ, CENPU, CENPW, CHAC2, CKS2, CLGN, DSCC1, EME1, ESCO2, GINS2, KIF15, KIF20A, MYCBP, NCAPH, NEK2, PIMREG, POLE2, RGS2, RTKN2, SGO1, SGO2, SKA3, SLC2A12, SPATA24, TLR3, TOP2A, UBE2T, WDR76

Column: mmc1.pdf-0-Unnamed_0
Genes (35): ADAMTS18, ARMCX1, ARMCX2, C2CD5, CAV1, CD164, CLN8, COL27A1, ERLIN1, FDPS, FGD4, FHL2, GBA2, GBP1, GLMP, H1-0, HDGFL3, HMGA2, JRK, KIT, LAMA5, MAP2K3, MYO1E, MZT1, NBEAL2, PCTP, PLXNA1, RBPJ, S1PR1, SLC2A3, SZRD1, TEAD2, TGFBR2, TMEM87B, TUBGCP6

Column: mmc1.pdf-2-Unnamed_0
Genes (36): ABCG2, ADAMTS18, AEBP1, CD164, CDH13, CLDND1, COL18A1, COL4A2, CSE1L, CXCL1, DDIT4, EIF4G2, EPAS1, FLT4, HSPA8, HSPD1, IGF2, IL33R, ITGB3, ITGB4, LAMB2, LTBP4, MAGI1, NID1, PAICS, PPP1R18, PSMD14, RAN, RCN2, TCIM, TGFBR2, TJP2, TNFSF4, TNS1, WDR6, YWHAE

Column: mmc1.pdf-3-CELSR1
Genes (12): ADD1, CTHRC1, GATA2, GBP1, HINT1, HMGA2, LGALS1, MDM2, NYNRIN, SPOCD1, SPTBN2, TIMP2
